Paper: PMC10584969
Source: Rummagene, which extracts columns of genes from supplementary tables. Genes are given as human symbols even where the study used another organism, and not in the table's order.

Column: 41467_2023_42318_MOESM4_ESM.xlsx-Protein_Kinase_Competition-Well
Caption: Overnight cultures of mNeon-Green labeled H99 and unlabeled mutant cells were combined in a **1**  Supplementary Data 1
Genes (34): MSH5, C3, F3, C6orf47, ENPP3, CLIC1, C7, DIO2, CENPX, WHR1, ARHGEF15, DIO3, C5, MAB21L3, C12orf57, F11, GPANK1, F8, UBA7, F9, C2, F5, F2, CD80, PLEKHM1, C6, ACKR2, BAG6, NDUFA2, ATP5PF, C4A, F10, F7, C9
